Paper: PMC12893041
Gene lists read by software from the paper's tables and supplementary files (Rummagene). Names were converted to human gene symbols, whatever the organism studied; row order is not kept.

Column: dmm-19-052478.nxml-Table_2-Marker_genes
Genes (24): ATOH1 BARHL1 CALB1 EN1 EN2 EOMES FOXG1 FOXP2 GBX2 KIRREL2 LHX5 LHX9 LMX1A NANOG NEUROD1 OLIG2 OTX2 PAX6 POU5F1 PTF1A RBFOX3 SKOR2 TBR1 TUBB3

Column: dmm-19-052478-s1.pdf-0-Gene
Genes (13): ACTB ATOH1 EN2 EOMES FOXG1 GAPDH LMX1A OTX2 PAX2 PAX6 TBP TBR1 ZIC1

Column: dmm-19-052478-s1.pdf-1-Unnamed_0
Genes (9): CCND1 CCND2 GBX2 GLI1 GLI2 KIRREL2 MEIS1 MYCN SKOR2

Column: dmm-19-052478-s1.pdf-2-Antibody
Genes (13): ALDOC ATOH1 BARHL1 CALB1 CBLN1 EN1 EN2 FOXA2 FOXG1 FOXP2 GAD2 GBX2 SKOR2

Column: dmm-19-052478-s1.pdf-3-GFAP
Genes (9): CDH2 KIRREL2 LMX1A MAP2 NEUROD1 NRGN OLIG2 OTX2 RBFOX3

Column: dmm-19-052478-s1.pdf-4-PAX2
Genes (12): EOMES PAX2 PAX6 PTCH1 PTF1A PVALB SIX3 SKOR2 SLC17A7 SOX2 TBR1 TTR
